Paper: PMC12623428
Source: Rummagene, which extracts columns of genes from supplementary tables. Genes are given as human symbols even where the study used another organism, and not in the table's order.

Column: 41467_2025_65806_MOESM3_ESM.xlsx-G_vs_P-Supplementary_table_1_Bulk_ATAC-seq_G_vs_P_comparison_Only_Differential_Accessible_Peaks_DAPs_defined_by_abs_log2FC_0_5adj_P_Val_0_05
Genes (39): POTEF, CR1L, LRRIQ3, PLSCR1, CDC42EP3, ZNF562, PTGDS, OR2L13, ZNF680, SPTLC1, CAPS2, ZNF331, IQSEC3, SLC14A1, ZNF132, ZNF726, ZNF714, ZNF57, DRC4, AACS, ZNF77, UBP1, PRDM7, INPP5F, PRRT1, IAH1, KCNS1, PNPO, PRR20A, C8orf58, ABCA2, SLC16A5, CACNA1B, TMEM161B, PARD6G, NLRP6, NAPRT, AKR7L, ZNF430

Column: 41467_2025_65806_MOESM4_ESM.xlsx-G_vs_P_open-Supplementary_table_2_Single-cell_ATAC-seq_G_vs_P_comparison_Only_Differential_Accessible_Peaks_DAPs_defined_by_abs_log2FC_0_5adj_P_Val_0_05
Genes (66): ZDHHC19, CXXC5, IRAK4, QPCT, PRDM7, RAPGEF1, H4C13, KHDRBS3, SEMA3A, CPAP, PDRG1, TRIM4, CHCHD2, CTSL, FPGT-TNNI3K, PNPO, SERINC5, GRM5, TNFAIP3, TMEM270, SMIM24, RALGDS, ZNF486, ZNF57, HCK, PCDHA2, ZNF558, H3C11, CCDC12, MFAP4, AACS, SORCS2, MNS1, TAFA5, CDC42EP3, PLAGL2, CCDC169, PLSCR1, MYT1L, IAH1, RUNX1, PSMC1, ZNRF1, ZNF37A, ZNF506, CCM2L, ZNF77, FXYD4, UQCC1, SNAPC1, ZNF577, ZNF555, STPG4, XKR7, REC8, H4C6, PRR20A, ZNF726, CCDC88A, WEE1, POFUT1, UGT2B28, EDNRB, UBP1, TM9SF4, SULT6B1

Column: 41467_2025_65806_MOESM4_ESM.xlsx-GA_vs_P_open-Supplementary_table_2_Single-cell_ATAC-seq_GA_vs_P_comparison_Only_Differential_Accessible_Peaks_DAPs_defined_by_abs_log2FC_0_5adj_P_Val_0_05
Genes (71): QPCT, POLE4, CGAS, ZNF77, ZNF57, TRA2A, PCDHA2, CCM2L, FOXQ1, AACS, UQCC1, FXYD4, H3-5, ZNF486, XCR1, ROR2, HM13, XKR7, HCK, ASB2, PBRM1, RNF144A, ZNF680, ZNF726, KHDRBS3, H4C6, UGT2B28, ZNF300, ID1, PDRG1, TM9SF4, GALM, H4C13, IRAK4, TGFBI, ZNF558, UBP1, ABCA4, RPL10, PLSCR1, WNT9A, PNPO, MNS1, MFAP4, EDNRB, SULT6B1, TTLL9, FPGT-TNNI3K, DDX3X, PLAGL2, AZIN2, TRIM4, ZNF577, PPCDC, HHAT, CCDC88A, DUSP15, SEMA3A, CHCHD2, PRR20A, POFUT1, SNAPC1, IAH1, BTN2A1, ZNF506, PRDM7, ZNF555, H3C11, HSPA5, CACNA1B, SERINC5

Column: 41467_2025_65806_MOESM4_ESM.xlsx-GS_vs_P_open-Supplementary_table_2_Single-cell_ATAC-seq_GS_vs_P_comparison_Only_Differential_Accessible_Peaks_DAPs_defined_by_abs_log2FC_0_5adj_P_Val_0_05
Genes (166): FXYD4, NPTX2, PDE4D, NBPF15, SAMSN1, ATXN7L3B, TSPOAP1, SKAP1, CXADR, HINT3, FAT3, TIPARP, CD59, SLC66A1, MEF2C, PARD3, C3orf80, PLSCR1, CNIH3, QPCT, USP51, MMP19, EDNRB, TAFA5, PRDM7, ZNF225, DNM3, ZNF22, ZNF696, PRSS16, AMT, OR5A2, LMNTD1, JADE2, RASAL3, ZNF558, ARL4C, PPM1L, ZNF726, FER1L6, CD164, AUTS2, SBSPON, VMP1, ZNF608, CABCOCO1, MCUB, AACS, SNAPC1, FMNL2, HDC, TGFBI, BTN2A1, CDK14, ADGB, MYLK, ATG4D, TMPRSS9, NTRK3, ARAP1, TRIM4, FGD2, TRA2A, ZNF77, DCTN4, GOLIM4, H1-3, MNS1, H2AC16, TM9SF4, ATP8A2, ZNF555, OR2AJ1, SAMD9, H3C11, PTEN, GNAS, POFUT1, CREB3L2, GMPR, P2RX7, CIBAR1, CDH13, CDK6, CHFR, CMKLR1, PPCDC, KCTD12, TOM1L2, NTN1, SALL3, GORASP2, RELL1, HHAT, UBP1, EML4, ZNF486, PPP1R14C, KIF5C, PLA2G4A, HLX, PRR20A, ZFP41, FBXO17, CCDC170, CHCHD2, ZNF680, GNA12, C12orf76, CYP1B1, TAF15, H4C13, UBE2E1, ABCF2, TBC1D5, PRR5L, LY6E, PNPO, NKX6-1, CCM2L, IAH1, ZSWIM2, DENND2D, DOCK4, SPRY2, ARID3B, AZIN2, KANK4, CELF5, C2orf92, SOX5, LRMDA, ZNF57, SULT6B1, RRAGB, H4C6, TNR, KIT, GRM5, ZNF506, KCNK12, GYPE, WDR88, CCNG1, H3-5, ARHGAP45, H2BC14, SLC24A3, INPP5F, ADAMTS19, STARD3NL, RXFP1, KHDRBS3, SLC6A6, IRAK4, GPR143, PDPK1, SH2D3C, INTS1, AMZ1, PIM1, SRSF3, CACNA2D2, H4C8, RNF144A, GCC2

Column: 41467_2025_65806_MOESM6_ESM.xlsx-Sheet1-Unnamed_3
Genes (175): SLC18A2, ITGA2B, MRPS25, CAVIN2, TNIK, ASAH1, SAXO5, BOLA3, PPP1R9B, MAP2K2, CHST2, ACOT7, RBPMS2, TBC1D7, FADS2, TNFSF9, MTSS1, SH3BGRL2, IQGAP2, MICU1, USP20, GNAQ, PSTPIP2, RASIP1, COL18A1, C6orf52, R3HDM4, ANXA4, TOP1, TGFB1, ZNF57, MARK3, ANO2, LRRK1, ZGLP1, AGBL5, DPCD, PLXNA4, CAPZA2, ZFPM1, HDHD3, ZC3HAV1, NDOR1, PTGS1, OR1J2, TPM4, SLC5A11, MGMT, DSTYK, GNA12, HNRNPH1, TSPAN33, UNC13D, ASTN2, P2RY1, RNF130, PSMB9, ARL15, CR1L, RMDN2, SPTB, PANK2, BLOC1S4, UTRN, SERP2, PTTG1IP, RASAL3, STRN4, ZNF551, UBE2H, BPIFB1, CDH4, TRPM4, EVC2, CCL25, PEAR1, PYCR2, KCNQ4, ABCA7, MFSD2B, DAPP1, ZBTB16, DCAKD, KCNJ10, CHSY1, SMIM12, HMGCS1, EXOC3L4, EGR1, EGLN3, CALML5, HBD, ENKUR, MFN2, PDLIM1, GFI1B, C1orf159, SWT1, GLP1R, MRPL27, HDC, SLC39A4, MGAT3, CD226, ENTHD1, YIF1B, USP12, RRM2, ZNF680, TARS2, BEST1, CASS4, DCTN2, AKAP19, IFITM3, CTCFL, EML6, SMAD6, NOTCH1, KIF25, RAB31, EIF3E, ITLN2, LRRC8D, RAD23A, ZBTB49, CR1, AIMP2, TTC7B, TLE3, MAP3K5, SPHK1, HTR1E, RYR1, DNASE1L1, TEX36, ARHGAP6, MUC8, TTC27, SFMBT1, STRBP, MTCL1, DNAJB6, UCP3, CMIP, SLC7A6, FZR1, TRIM7, NCOA3, TRIM63, C1orf116, SLC66A1, MMRN1, CYB561, H3-3B, ICAM2, SMOX, ZFTRAF1, ARMC8, CLCNKB, SSBP3, EVL, TMEM63B, RIPOR3, LAT, CNOT10, NFATC1, MAST1, LIMD1, MRM1, CUX1, TIPE1, CHD1L, RPL32, PIK3CB

Column: 41467_2025_65806_MOESM7_ESM.xlsx-GATA2_close_unique_intervals_wi-Unnamed_3
Genes (167): RAD23A, FUS, PTTG1IP, CLCNKB, TP53I11, CYB561, HERPUD1, EGLN3, HTR1E, ELMO1, TNFSF15, LRP2, ZNF589, TRIM7, ADGRE2, PLCG1, RIPOR3, CCNL1, ESPL1, MPP7, NCOA3, COL4A1, HDHD3, TXNDC2, KIF25, BPIFB1, RAP2B, MED12L, RTF2, ANKRD61, SLC66A1, DIPK1B, MOGAT2, MLLT1, FKRP, DCAKD, APBA2, FBRSL1, RMDN2, WNT4, ZNF462, TRAP1, SAG, TBC1D7, MAPK1, STIMATE, TONSL, ARAP2, CAPZA2, ACOT7, BOLA3, DEGS2, GPRC5B, ENKUR, ATP2A3, TIMP3, FZR1, ARHGEF7, SMOX, NTF3, MYH9, UTRN, RARB, LRRC8D, PLEK, KIF4B, MMRN1, ZNF577, CCL25, SLC7A6OS, SELENON, FAM171A2, DGKD, GRM3, HBD, LIMD1, DNAJB11, ICAM5, MARK3, GP1BB, PARVB, RNF130, TMEM63B, NNMT, ASAH1, POMGNT2, CALML5, RNF208, PRKAG2, B3GNT2, PRR20D, HNRNPA2B1, MRM1, SAXO5, WDR45B, KCNQ4, ZBTB49, PTEN, FOS, CR1L, DCAF5, MGAT3, MFSD2B, CTCFL, OST4, ARMC8, SLC16A5, PDIA3, PSMC1, MIIP, PDZD8, GRIK4, PIK3R6, SH3PXD2A, SRSF6, FTH1, CMIP, SLC39A4, ZC3HAV1, MAT2A, TIPE1, UNC13D, TAFA5, HSPA5, ETV6, RAB7A, SERP2, LCN2, NFKBIA, DCTN2, APBB1IP, CMTM5, EIF4ENIF1, PTGS1, ICAM2, YIF1B, DENND3, SRSF7, ELF1, ICE1, IFITM3, CHD1L, PIK3CB, PIGM, OR1J1, POLL, HMGCS1, FOXP2, MAST4, ARHGAP42, DAPP1, DDX3X, IVNS1ABP, SAP18, FADS2, CNOT8, TCEA2, ZNF680, CTSC, PSTPIP2, AKT2, TGFB1, CHURC1-FNTB, C1orf116, GNA12, STRBP, GLUL

Column: 41467_2025_65806_MOESM8_ESM.xlsx-G_vs_P-Supplementary_table_6_Bulk_RNA-seq_G_vs_P_comparison_Only_Differential_Expressed_Genes_DEGs_defined_by_abs_log2FC_0_5adj_P_Val_0_05
Genes (79): RBPMS, GDPD1, ZKSCAN7, SUCLA2, CD83, RETN, CD244, CSF1R, MTFR1, TMEM11, GOLPH3L, NFE2L3, TEX264, C1QB, CD74, HLA-DMB, FAM120B, TTC13, DRAM1, GZMA, CACNB2, PDK3, ZNF567, IFI44, GADD45B, MIPOL1, NPHP3, CHCHD2, C1QC, SCFD2, MIA2, ZNF268, RNF185, GFI1, STK39, YARS2, IL33R, HBEGF, ZNF546, SLC9A9, PARP6, ITGAM, PERP, FN3KRP, MICU3, CLDN10, DLK1, AKT3, SLC60A2, KANSL3, POLE2, MS4A6A, UBXN8, FSTL1, EXO1, CR1L, PPP1R3D, AMOTL1, MS4A4A, PDZD8, CEP70, RNASE1, RIOK2, IDH3G, SGK3, ADGRG1, IFI44L, PSMC3IP, RUNX3, RTL6, DOCK10, MPHOSPH9, TSEN2, FCGR2A, KLF11, SLC35A4, IRF8, CA2, TERF2IP

Column: 41467_2025_65806_MOESM8_ESM.xlsx-GS_vs_P-Supplementary_table_6_Bulk_RNA-seq_GS_vs_P_comparison_Only_Differential_Expressed_Genes_DEGs_defined_by_abs_log2FC_0_5adj_P_Val_0_05
Genes (469): BABAM1, CD40, SNAPIN, SERPINB4, IFI44L, AIF1, TAL1, ARPC1A, POLR1F, PTP4A2, RPL36A, H2AC18, RPL37, HSPE1, BCL2L13, RPL27, SLC39A10, MECOM, IFI6, RHOQ, AP1M1, BLOC1S5, YBX3, MLF2, PPT1, DPH6, GYPC, RAB32, S100A8, ATG10, CKB, MS4A3, FOXP2, VAMP3, BAALC, LYPLA2, EAF2, DOCK6, MARCKS, HLF, PIN4, ZNF92, MLC1, RPS12, IGBP1, AKR1A1, SNRPD2, SERPINB1, MRPS33, CTBP2, RPS4Y1, CDK5RAP1, GYPB, NSMCE3, ALG10B, FOS, PLSCR1, IGSF3, SEC14L1, EPSTI1, PLPP1, USP18, TFPT, ZNF506, SLC2A3, TGS1, KDM4C, ATP6V0A2, TMEM60, TLCD1, ABR, AP1G2, CACNA2D3, RPL27A, PGP, ADI1, HOXB6, TRUB2, TIMP3, STAT3, DISC1, FAT4, MRC1, ZNF614, PGM3, AP2M1, PRTN3, TMED3, BORCS8, PPIE, S100A6, RPL36AL, DUSP1, PF4, GNAQ, SHLD2, TPST2, IFIT5, PIK3CB, ZNF77, EDIL3, CD48, SLC18A2, VCP, ZNF528, LAT, HCK, RPL7A, PDLIM1, XBP1, MED27, PPP1CA, BTG1, HEXA, PDLIM7, MAN2A1, APOC2, DAD1, ZNF337, CENPV, OAS1, NLRC4, HNRNPD, POLD2, FAM234B, UBLCP1, ACO2, SMARCB1, FOXO3, LNPEP, IKZF2, IBTK, ACTB, RPL14, LPCAT2, MAD2L2, RPS24, ZFYVE21, CAMSAP1, PRG2, PRKCI, PNRC1, ZNF22, LRATD2, GMFG, HAPLN1, H1-3, UQCRC1, MRPL17, ARV1, KYNU, TFPI, SLC25A43, ASRGL1, RPS6, DBI, MAP3K1, EIF6, MX2, VWA5A, PPP5C, ALKBH4, POGK, SHPK, RBIS, COQ5, CLU, RPS6KB2, ATG4B, TASOR2, RPS23, MNS1, ZNF844, MRPL53, GMPR, LIPT2, UQCC1, MPO, UQCRB, PDE4D, PRP4K, ZNF551, BSG, INTS6, CSRP2, UQCRQ, RTF2, ATP8A2, IAH1, AGK, BAD, NSMCE1, PLD1, SRGN, CEP15, IFT25, IFI44, NKG7, PMF1, TENT5A, ABCC4, GPC6, TIMM8B, PPP2R5D, NIBAN1, CCNDBP1, CHCHD2, RPS27A, RBMS1, HDC, NME1-NME2, CFL1, NUDT16L1, CARD19, NUCKS1, ARLN, PBX1, SHMT2, RPL32, ISG15, HOXB7, SCD, METTL23, RMDN2, CIAPIN1, AKAP19, GNAS, ATF4, MYL4, CLDN10, LPIN1, HMGCS1, DDX39A, ZNF646, CAT, SELENBP1, KCNK17, KRIT1, VTN, BSDC1, ZNF57, CRLS1, NSD1, RPS25, PRKCQ, RPL10, MPIG6B, RRAGD, NPY1R, TBCB, MFAP2, KBTBD7, PAPOLG, CD3D, CCND2, CLK3, AFP, RPL31, PNPO, GRAP, RPS4X, RPS20, TMEM258, COX7C, IFIT2, LHFPL2, APOC1, HTR7, DECR1, PPP1R26, SLC35A4, PLD3, CAMK2G, SLC25A51, HCCS, SELP, GLT8D1, PRTG, CPXM1, APP, RPL22L1, EIF4A1, ADA, FUCA2, XTBD1, MRPS2, API5, TMEM245, IGFLR1, SETBP1, BTAF1, S100A10, NXN, MRM3, FBXO25, IFIT1, PLS1, LYPLAL1, MX1, PLGRKT, APOA2, GNAI1, LPAR5, OAS2, LPAR6, GCSAML, HINT3, IGF2, COL2A1, IGSF6, CD84, PCBD1, TRAPPC12, CSTA, GJA1, DHRS9, RPA3, UGCG, RNF130, IFI27, TMEM97, SIGIRR, ST3GAL1, ARHGAP6, RPL23A, SNAP47, RBPMS, ECHS1, ZNF232, EGR1, JUP, ZCRB1, PIGO, BASP1, CYP2R1, CLDND1, SMIM24, UBA52, GNG12, MAST3, SMIM3, ITM2A, CEBPZOS, FKBP7, IFIT3, GDPD1, UQCC2, ITPRID2, CEBPD, CLEC1B, SLC40A1, TFRC, LTBP1, MAGEH1, NAA60, NDUFB3, UHRF1, MLX, IL2RG, VCF2, HSPB1, PSMD8, RPS3A, RPL28, RSRC1, SAE1, ARPC1B, DYNLT5, IFITM3, TAGAP, UTP23, ZFP36L1, BUD23, FADS1, SP110, DDX60, SNX8, NRIP1, TIMM9, GPAM, HYPK, FKBP1A, DENND11, XAF1, SAFB, HM13, CHPT1, VIM, PRIM1, RGS1, BIN1, NCOA7, TTC23, NSD3, AMPD2, HIKESHI, RPL13A, TTR, SUCNR1, SNCG, STAT1, MIIP, RFC5, RDH10, CHMP6, ZNF680, CDC42BPA, RIGI, RALB, GPC3, COMMD6, CMAS, DCAF5, IMPACT, PRPF31, MIS12, PTEN, SAP30, POLR1B, WASHC3, PRKAR2B, YARS1, RPS21, MAGED2, PRDX1, ZNF420, RNASE2, NAIP, CCNT1, TAF1B, RPS27, MTDH, IRF7, TPT1, HEG1, RBM48, ATP5IF1, MRPL38, ARHGAP18, IDS, IGF2BP1, PSMD1, FOSB, ABCD4, ERI3, SLC30A6, PCMTD2, RPL37A, NDUFV3, CR1L, TAF1A, GUCY1A1, ATP5PD, PARP9, CALCRL, PCTP, TRPC6, SNRNP40, ZNF334, ESAM, HMG20B, CRY1, TPM1, PLEK, RPL38, ZBTB2, MCEE, TIGAR, OAS3

Column: 41467_2025_65806_MOESM8_ESM.xlsx-GA_vs_P-Supplementary_table_6_Bulk_RNA-seq_GA_vs_P_comparison_Only_Differential_Expressed_Genes_DEGs_defined_by_abs_log2FC_0_5adj_P_Val_0_05
Genes (277): B2M, OCIAD2, TGIF2-RAB5IF, IQCB1, CCR1, MS4A4A, AIF1, THBS1, CLC, TUBB3, PRELID1, CAMK2D, GLRX, S100B, GPR82, KDM7A, NT5C, TIMP3, MARCKSL1, GXYLT2, HAPLN1, RGL1, ADGRG6, FGL2, MINDY2, HMGCS1, ADGRG1, GNGT2, MPO, IGF2, AOAH, NME4, SAMHD1, ANXA2, GCLC, HSPA1A, CASP2, ZNF235, EGR2, GADD45GIP1, HSPA1B, CACNB4, DNAJC15, ZNF217, PRKAR2B, PSMC1, NUCB2, C1QC, CRYBB1, ID1, TRIB1, IDH2, HSH2D, CD86, MICAL3, SLC5A3, F2R, SLA, IPO13, TLR10, SMARCAL1, UCHL1, CLEC7A, SMIM24, TRIM4, ACY3, LPAR6, MAFB, ADCYAP1, BANK1, DHCR7, GYPA, HSPE1-MOB4, CEACAM4, MAP1B, LY86, RNF141, LACC1, NTHL1, ZMAT1, TMEM236, LRRTM2, NFKBIA, APOBEC3D, CYC1, CFD, FAM227B, UBE2T, RETN, MS4A6A, SYNGR3, FDPS, KCTD12, MMP9, NCBP2AS2, ABCA1, FCER1G, CFAP210, NXF2, CRYBA4, CD74, PTGS2, SLC44A1, INSIG1, APOB, SNX10, THOC3, CD47, ZFP36L1, BNIP3, FNIP2, IFI27, MNS1, CTTNBP2, ACOX2, CNOT8, RBP7, IFI27L2, TAPT1, STEAP1B, GNG11, HLX, MAF, PLAC8, SH3TC1, ALDOC, SGCB, BDH1, RB1, MEF2C, CDC50A, C15orf61, CD36, UBQLN2, TCTN2, AGR2, LOC102724023, TNNC1, LST1, PSMB9, ZBTB38, ADORA3, BCAT2, CYP1B1, FPGT, NFKBIZ, ABI3, ZNF225, TLR6, SET, LTC4S, DMAC2, IGFBP5, CALR, CYP51A1, CSF1R, GPR183, GCLM, CCL4, PFN2, CTSG, PHLDA2, ARSG, DUSP6, B3GALNT1, DDOST, MRC1, TIMP1, SPINT2, ACAT2, PPARG, ME1, NUDT14, FUCA1, FDFT1, NOP9, MMP1, TMEM101, B3GNT5, TMSB4X, MPEG1, NDUFAF8, MS4A3, ALOX5AP, TSEN34, CMKLR1, HMGCL, KDM4C, SCARB1, OTULINL, IGSF6, PNPO, CES1, C16orf54, ITM2A, HLA-B, SAMTOR, PDK4, GPRIN3, CAT, AFMID, EIF5A, STRADB, MDK, PKIB, GSK3B, C1QB, LYVE1, ZNF649, DYNC2H1, WT1, TARP, PINK1, GYPB, RNASE2, UBE2Q1, LYST, CHCHD2, MSMO1, S100A4, LAPTM4A, FBXO42, LILRB2, RBM47, S100A8, FGD2, RHBDF2, GTF3A, ZNF44, PISD, HNRNPH1, CYBB, TNFRSF1B, DLK1, EIF4A3, SOX4, CMTM7, ARMH1, RCBTB2, PRDM1, THEM4, GPAM, NDFIP2, PTCHD4, MS4A7, INPP5F, KEL, IDO1, PLAAT4, MCRIP2, NICOL1, TRPT1, SIGLEC5, OGFRL1, IRAG1, PLSCR1, TRAT1, DTNA, ZBTB49, ATP7A, GSTM3, GPR34, GLUL, SH2D3C, MYLIP, KDM6A, NRP1, IAH1, CHURC1-FNTB, CASP1, N4BP2L1, MILR1, GAL, CTSH, OLR1, TUBA1A, S100A9

Column: 41467_2025_65806_MOESM8_ESM.xlsx-GSA_vs_P-Supplementary_table_6_Bulk_RNA-seq_GSA_vs_P_comparison_Only_Differential_Expressed_Genes_DEGs_defined_by_abs_log2FC_0_5adj_P_Val_0_05
Genes (402): C3orf80, DROSHA, KIAA1328, UTP25, PLEK, NCOA7, IRF7, FADS1, AFP, POLR3A, PSMD1, LY86, ZNF558, PSMB5, NEK9, ATXN3, LPAR6, INSIG1, TMEM41A, S100A4, C5orf34, MLF1, POFUT1, MAPK9, DDHD1, MS4A6A, LRATD2, RPS27, RABGAP1, SMN1, NOP56, SLC18A2, POP4, CD164, NSMCE1, MAVS, ALG10B, AP1S2, LY96, AREG, PSMB7, CALD1, SMIM24, ICE1, SGCB, CSF2RB, TIGAR, SUCNR1, STK4, GMPR, LATS2, AKIP1, UFC1, COQ10B, PLSCR1, ANAPC7, PMF1, TRIM34, SENP8, GNPDA2, CLEC4A, ZNF334, SERINC3, HINT3, MCM3, MPP1, RRP12, PPP1R2, SMC4, CEBPZ, NINJ2, IPO8, HSPA13, FOSB, IFI27, KIT, MCL1, PSRC1, NAA20, OCIAD2, SLC35B4, HLF, CAP1, CTSH, LOC101060212, DUSP1, PSMC1, TMEM97, LATS1, SH3YL1, TDRD3, PFN2, IFT56, POLR1A, LAT, TPT1, ISG15, KLF11, BASP1, MYLK, LAPTM5, MARCHF3, SPATA13, RAVER2, POLR1C, NPL, HMGCS1, ATF4, MRPL13, TBXAS1, ZDHHC20, SEC14L1, TOM1L1, NR4A2, HSPA5, CCNT1, CCL4, SELENOP, THBS1, FOS, LUM, SLC40A1, KITLG, POLR1F, ZNF845, SLC25A6, EIF3CL, NFKBIA, ETAA1, GRB2, CREBRF, DDAH1, FAM120B, CREBL2, MBLAC2, SELP, TMEM39A, IFIT2, RPL7A, EXO1, DYNLT3, MNS1, SRGN, ADGRG6, IAH1, IFIT3, TMEM185B, CD36, EGLN1, COX15, PCK2, ZEB1, GPN1, HDC, ATP8A2, COX5A, VAMP5, SAMHD1, RRM2B, GNAS, ICAM2, CCDC68, MXD1, IFI6, MRPS27, LYPLA1, RGS1, FBXL3, CALCRL, TANC2, PLCB1, CHCHD2, ACTR10, DNAJB11, COQ10A, FAM199X, UTP11, CDC25C, TMEM144, ITPRID2, PHC1, CA8, SERPINB1, DEF8, PPIE, RNASE2, INTS6L, IBTK, EMB, SAT1, AIF1, CD84, RGS2, HERPUD1, TAF1B, ABHD3, IFIT1, TAF9B, CCDC152, CD3D, C3AR1, VIM, GPX8, GFPT1, RCAN1, QTRT2, PARP9, ARPP19, TRDMT1, SCML2, EIF6, NPEPPS, HTR7, GPHRA, SLC9A6, CSRP2, ZSCAN16, EDIL3, CYB5A, PRKCH, HAPLN1, NME1-NME2, CYBB, TIMP3, DDX31, DNAJB1, CRY1, MALT1, CSTF2T, RPL10, ANAPC13, ARV1, ZFP1, SMC2, MPO, HLA-E, MRPS18A, PRMT5, GPC6, GSPT2, CR1L, PRMT6, BRMS1L, EXOC6B, SRP68, SPINK2, GNAI1, BCAS2, POLQ, CCDC77, NME7, TRPC6, RIPK2, MAP1LC3B, IL33R, NDUFA8, H4C3, GABPA, ABCC4, KLHL24, FASTKD2, IFI44L, CD74, RXFP1, RPS20, PGM3, ADI1, ZNF32, GYPB, ZNF415, IGF2, COX16, NPY1R, OAS3, SKA3, HDAC8, TIPARP, VPS13B, CASP4, BMP2K, CDC123, MIA2, ATG5, DCLRE1C, PCBP1, PRUNE1, SNAP29, MYL4, PDLIM1, EPCAM, SCD, PNP, SERF1B, COL2A1, ZSCAN12, RNF26, DPYSL2, NKAP, POLR2K, CCL2, ADAMTS19, MAP10, TCHP, INPP5F, NTS, ATP6V0A2, RBM3, HOXB7, NAIP, GGPS1, C1orf21, RYBP, PRG2, AGO4, JADE3, E2F3, ELMO1, PRKAR2B, APOA2, OAS2, TFPI, CEBPZOS, BABAM2, PDE4D, NUDT2, TSC22D3, BHLHE40, KYNU, CASP6, DBI, RPL4, UBE2C, IPCEF1, IRGQ, ECI2, CD200, TTC19, PSMA1, PIP4K2A, TPM1, DCPS, DLD, ZNF223, PAPOLG, NUP58, MDH1, SMARCAL1, ZNF700, NIBAN1, ARF6, BAALC, SLC35A1, FGL2, EGR1, PSD3, PCBD1, LMO4, NPHP3, CTSL, LIN28B, ASRGL1, GNAL, PRDX1, MRC1, ZNF624, LEPR, GLRX3, ANKRA2, PRKRIP1, USP18, INPP1, HK2, RDX, STAT1, TSG101, COPS8, CMAS, S100A6, S100A8, FDXACB1, TBC1D5, IGSF6, CEP15, SFMBT1, MX1, SP110, HLTF, CLEC1B, HEBP1, IFIT5, TATDN3, PRDM1, LHFPL2, ENOPH1, S100B, XPNPEP3, ZNF563, PDZD11, SLC16A9, CASP8, KHNYN, ADAR

Column: 41467_2025_65806_MOESM8_ESM.xlsx-A_vs_P-Supplementary_table_6_Bulk_RNA-seq_A_vs_P_comparison_Only_Differential_Expressed_Genes_DEGs_defined_by_abs_log2FC_0_5adj_P_Val_0_05
Genes (286): ENPP1, ADAMTS18, PRLR, GABRA2, TCF7L1, FCN3, SGCG, BIN2, ADAMTS15, CA12, GCK, FMC1-LUC7L2, ADGRG2, SSC4D, CXCL12, PCP4, DENND2A, GPR75-ASB3, ZFP42, LGR5, PAH, NMNAT2, LYPD6B, MARVELD3, FIBIN, FCER1A, AFAP1L2, EFEMP1, RGS13, DPYD, HSD3B1, LRCH2, CALCA, MOXD1, DKK3, FAM111B, DRP2, MMP28, TMEM187, SOWAHC, TUBB1, GATA4, MAP6D1, PRSS35, DYNAP, VEGFC, F5, TMEM54, MME, TCIM, NSG1, MAGEH1, TNFAIP6, CDH13, ADAMTSL1, TECRL, MARK1, MFAP5, ERVV-2, LAMA4, SLC27A6, LGALS16, SCN3B, XAGE2, NPY1R, ABCA6, TMT1B, IGDCC3, S1PR3, ERBB4, TNNI1, TEKT3, KRT24, CDH11, SHISAL2B, HEY1, SOX10, HTR1E, PGCKA1, LRRN2, ADAMTSL3, BNC1, CCL4L1, ARMH4, HLA-DRA, GPRC5A, CCDC184, GEM, PLEKHG4B, CLC, PLPPR4, HPGDS, FNDC4, PRICKLE2, ADAMDEC1, TOX3, FAT3, CGB8, EML1, PAMR1, NTRK2, ACTG2, CFAP95, SLC7A3, GIMAP6, TGFB2, NTRK3, RERG, F10, SOAT2, MS4A6A, AJUBA, BMP7, TEAD1, CKMT1A, APLNR, NOX4, LINGO2, KRT7, ME3, PLAC1, LAMC2, RHEX, SLC13A4, CCDC183, FBLN5, SGK2, HOXA13, GHR, ZSCAN20, CNTN4, NT5E, SLC1A6, CD274, KCNK1, ELOVL4, COLEC11, FBN3, EMCN, ITGA9, SEMA3C, GPR34, GRIN2A, TNNT2, DPPA2, SVEP1, HAS2, ERVW-1, PID1, VGLL1, CYP19A1, MXRA5, MASP1, PLEKHH1, DUOXA2, VIT, TRIML2, NLGN4X, CAP2, PDE7B, ABCG1, MEIS3, SCGB3A2, PCDH10, KCNN4, WFIKKN1, VTCN1, RELN, TYRP1, IL33R, SRY, SMCO3, NKAIN3, SULT1A4, TNFRSF14, MYO5B, DIO2, CRH, ANGPTL4, PTGES, PRSS16, PLP1, DIPK2B, ADAM12, PRPH, CLRN3, GATA5, CCKBR, APCDD1, UGT8, GPR35, TESPA1, MPIG6B, BMPER, SCARA3, TNC, PRG2, MYO1G, KCNMA1, TLR1, PENK, PRG3, LRRC4C, GLS2, GSTA3, DNAH2, CARTPT, SACK1B, LRRC36, MMP1, PPL, CCDC74B, ANKHD1-EIF4EBP3, GFPT2, PRR9, CA14, ZNF717, SYTL5, GRPR, SRGAP1, VWF, CCDC141, OTX2, ANKLE1, TDRD10, ACTRT3, GPBAR1, MMP10, ZNF223, COLEC10, PCDH17, ELF3, CRYAB, SLCO2A1, PTGIS, PPP1R3C, ACADL, MCOLN3, CRIPTO, CTNND2, EDN3, TCF21, PLAAT5, JCHAIN, TLL1, GJB7, GAP43, PLSCR5, FSD1, SMIM10, ZFHX4, VSNL1, CYP1A1, LOC102724560, KCNN2, PSTPIP1, ASB9, SLC44A3, HTRA1, CLIP4, RGMB, SPOCK1, C1orf115, ARMCX2, C1orf105, TIMP4, PPP2R2B, SPTSSB, GUCA1A, NCAN, GPR87, FXYD3, PCDH18, STOX2, FAM241B, REN, ODAM, CYP2J2, CHRNA3, SH3GL2, LYPD6, MAGI2, CYP4X1, ALDH1A2, GRB7, HOXA10

Column: 41467_2025_65806_MOESM8_ESM.xlsx-S_vs_P-Supplementary_table_6_Bulk_RNA-seq_S_vs_P_comparison_Only_Differential_Expressed_Genes_DEGs_defined_by_abs_log2FC_0_5adj_P_Val_0_05
Genes (165): STX7, VWA5A, SNCA, F2R, ALOX5AP, HSPA5, CPA3, UBE2S, PLAC8, NUP58, SCAF4, MAP3K13, ICE1, SRSF1, GSS, CD3D, DCAF1, GSDMD, NCOA7, TMEM123, SPEN, GNAI1, LY86, HEATR3, KLF6, SLC2A3, AAGAB, HDAC2, ZNF438, ABCD4, FAT4, SS18, HEATR1, TARP, FUCA1, CPXM1, ACSF2, APOC3, EMC8, CTHRC1, QTRT1, F3, IFI6, IFIT1, STARD3, NLRP2, CRHBP, RNASE2, TM6SF1, HMGCS2, MAGEH1, CD164, NOP9, ACTA2, DUOXA2, PRICKLE1, ATP5F1D, MYO7A, CNN3, TMED2, SERPINA1, TPM4, ZNF92, RALB, SOCS2, NICOL1, TPM1, CLEC1B, RAB5IF, NDRG2, C4orf46, KIAA1191, ARPC1B, RPUSD2, RRAGB, SEC23A, CYTL1, PRG2, HAPLN1, DPP4, RIC8A, FGG, HENMT1, CALHM6, APOC1, FGB, CUL2, SLBP, TESC, ZNF680, PTPRJ, MTMR2, SUCLG2, MDM4, VAMP5, BAG1, PHKG1, CD48, FGF23, GCAT, IFNGR2, DDX6, ITM2A, DLK1, ALKBH6, FABP1, DCK, NUBPL, ATP1A1, IFIT2, PELI1, LYST, CCNG1, RWDD2B, PPIF, STAT1, PRELID1, NDUFAF8, HRH2, BNIP3, YWHAQ, GORASP2, PLS1, TYMS, SRRM2, WDR20, SLC30A9, LSP1, MAGED2, SLC39A1, RNASE6, NAA38, TTR, MRM3, CCNA2, CD82, SOX4, FERMT3, AFP, CLC, TMX4, GAL, MGA, APOA2, SHMT2, IFIT3, SPTSSA, SPR, SYVN1, PGRMC1, NTS, LOC102724594, AMT, C1orf56, ZNF112, CRTAP, DENND2D, TM4SF1, HPDL, PYCR1, AKR7A2, MFNG, EGLN3, FKBP5, ZDHHC13
